Paper: PMC6086019
Gene lists read by software from the paper's tables and supplementary files (Rummagene). Names were converted to human gene symbols, whatever the organism studied; row order is not kept.

Column: 12967_2018_Article_1601.nxml--Gene_symbol
Caption: culture corresponding to approximately 24 ± 5 days from the time of isolation or **1**  Differentially expressed genes identified by mRNA sequencingGenes upregulated in hypoxiaSFNAK4TXNIPBEND5KISS1BNIP3SERPING1DCHS1CYB5R2CABP1SERPINA9FESCALB2ABI3PIK3R6KRT19LDLRAD4LYL1RASIP1ACTG2MYO7BDESHAAOMALLSPAG4FAM109BSPON2GPX3MDFIGUCA1ATFR2BARX1Genes downregulated in hypoxiaCXCL5DL G2
Genes (33): PHETA2, LYL1, CYB5R2, KRT19, BEND5, HAAO, KISS1, ACTG2, DCHS1, GUCA1A, MDFI, DES, SPON2, TFR2, CABP1, BARX1, ABI3, CALB2, SFN, PIK3R6, RASIP1, SERPINA9, LDLRAD4, CXCL5, TXNIP, FES, AK4, SERPING1, MYO7B, GPX3, SPAG4, BNIP3, MALL
